Source: Rummagene, which extracts columns of genes from supplementary tables. Genes are given as human symbols even where the study used another organism, and not in the table's order.

Genes (352): MTFR1, ACAD11, LRRC15, A2M, FANCB, SSX3, MCM6, CNPY1, NUP88, LGALS9, CEP57L1, GANAB, IRGC, NCAPH, DTD1, MAD2L1, VASH1, STIL, LPCAT3, CIDEB, H4C2, HYAL1, H6PD, ZNF341, SCG3, ESPL1, SHANK3, SLC16A7, E2F2, PSMB5, RAI2, H2AC14, NSFL1C, SPC25, ASIC1, PRC1, SMPDL3A, C18orf54, AKR7L, H2AC17, KCNJ16, H3C8, FANCD2, SHCBP1, NCAPD3, MCM10, GNAL, PRIM1, WDHD1, IFFO1, NUPR1, UGT1A6, CENPU, TRIP13, FAM135A, PDX1, MMS22L, MMP12, CD163L1, C11orf52, NCAPD2, PMS1, PCID2, STXBP2, CDH1, MTSS1, POLE4, H2AC8, EMB, TMEM156, TICRR, CMSS1, CUL1, CKS1B, CTNND1, P2RY12, ACAD9, PLXDC2, FOXM1, STEAP4, NUF2, AIP, TMCC3, H4C3, S100A12, IFIH1, SNX12, DHFR, CEP152, SKIL, THAP1, SLC2A13, PRKACA, MTHFD1, CR1, CXCR1, MLH1, CITED1, ORC6, MAF, SKA2, SLC30A4, TMEM106C, AP1S1, RAD23A, FRRS1L, NTAN1, ZDHHC20, IKZF2, CYFIP2, TOP2A, ZGRF1, CASP5, STX2, TMEM71, PYGL, BHLHE41, TXLNA, H4C1, NCAPG2, ASB18, SMC2, SESTD1, FCGR1A, CMPK2, PTTG1, RFC3, ZNF184, KIF20A, HMGXB4, NUCB1, CDC45, NDC80, TUBB, DEPDC1B, KIF11, CXCL9, TMEM52B, GPR39, CXCL11, MAZ, PRKDC, MYC, BRCA1, MTBP, ISG20, AUNIP, FANCI, SP110, TNFSF12, DCAF12, EPHX4, RASA1, SLC4A7, NLRC4, S100A9, LIMK2, SLC39A8, HAT1, CHEK1, KIF18A, RASGRP3, GAS1, CENPK, DIAPH3, IDH3G, ATAD2, CKAP5, SLIT1, ARHGAP19, RNF217, SMC4, TBX2, C21orf91, RNF213, CKS2, RACGAP1, MYBL2, ECT2, FCHSD2, H4C9, UCN, CDKN3, H2BC12, P2RY10, ASF1B, NPL, TTC13, THAP8, BUB1B, RNASE2, CD163, UBASH3B, PRPS1, MKI67, MELK, NCAPG, KIF20B, ITGAV, MX2, FKBP4, DNA2, H2AC13, KIF15, UBR7, ATAD5, PSMD9, CABP5, WNK1, CHAF1B, PCNA, H1-3, PCLAF, AXL, CNOT6, EPHA4, EIF3CL, ITGAE, S100A8, SLC25A31, CDC42EP3, RASA2, NEK8, PLS3, CCDC167, AMOTL1, MCM8, ARHGAP11B, BST1, ANLN, CCDC102B, VNN1, CTNNAL1, CHMP5, HELLS, PPP2R1B, CEP55, G6PD, SPAG5, KNTC1, GLYATL2, LSP1, BLM, NT5C3A, PTPA, HACL2, RGS10, VCAN, CA5B, STAT1, TMEM87A, ARHGAP11A, PALLD, TPX2, CXCL17, GYG1, CPNE8, HSD11B1, TAGAP, RAB11FIP4, SLC5A3, RNF167, ARMCX2, CCND3, H3C2, KIF23, WDR76, C1orf21, TUBGCP4, IL10, PABPC1L2A, OLR1, TNFSF11, SPATA13, HMGB2, ELAVL1, PSMC3IP, PDGFRL, CKAP2L, C3, TRANK1, HCAR3, RGS1, NPDC1, SLC28A3, DDX60L, FADS1, PPM1K, DAPK2, MS4A4A, SUN1, CCNE2, SURF6, DTL, CEMIP2, GNG2, SSPN, EXO1, NBEAL2, CLSPN, PSG1, CC2D2B, SLC9D1, PIP4P2, TM2D3, CLDN1, HNRNPUL1, NETO2, CCDC34, POLE3, SNRPA, PLK4, KNL1, TNFRSF11B, GRPEL2, HACE1, SFXN1, DDX23, KRTAP9-2, POLQ, MED19, APEX2, FBXO5, CDCA7, NNT, TRAF3IP3, VWA5B2, VNN2, MBTPS1, IQSEC1, RRM1, ZFP14, DCLRE1B, CDC7, SUV39H2, IMPA2, KIF4A, CALCRL, HERC5, TYMS, ELP1, ACOT7, C12orf75, BIRC5, IFIT5, KCTD2, APOBEC3A, CDC6, EIF2AK2, FBXO32, CDCA7L, LAPTM4B
Column: pcbi.1004050.s009.xlsx-ANG2TGF-NT-symbol
Caption: among which 369 and 72 genes were altered by TGF-β/ANG-2 and TGF-β/PlGF treatments respectively (**S5 Table**)  List of genes from in vitro differentiated TEM displaying significant variations of their expression in response to ANG-2/TGF and PlGF/TGF treatments.Genes specifically regulated by each of these treatments were classified in PlGF/TGF and ANG-2/TGF unique lists. Genes affected by both treatments were listed in ANG-2/TGF PLGF/TGF intersect.(XLSX)  Click here for additional data file

Genes (309): PABPC1L2A, LRRC15, BST1, MMP12, SURF6, CTNND1, S100A12, C3, ASIC1, RACGAP1, IFIH1, VCAN, PCLAF, SSPN, SMPDL3A, STAT1, RASA1, CDCA7L, PCNA, MYC, NSFL1C, RAB11FIP4, GAS1, ACAD11, EMB, CEMIP2, WNK1, PTTG1, PRKDC, TUBGCP4, CEP152, SESTD1, SPC25, CEP55, MAD2L1, MBTPS1, PALLD, TMEM87A, STIL, ELAVL1, PRIM1, SP110, CDKN3, DNA2, DAPK2, P2RY10, H4C2, TAGAP, GNG2, G6PD, SLC4A7, FANCB, VNN1, CXCL17, HACE1, CCND3, VWA5B2, H3C2, TNFSF11, IDH3G, C12orf75, CALCRL, ZFP14, H6PD, H4C9, KIF4A, PTPA, MED19, FBXO5, CMSS1, BHLHE41, ARHGAP19, TPX2, EIF3CL, CPNE8, FANCD2, CHMP5, MAZ, KIF18A, TRAF3IP3, LIMK2, EPHX4, STXBP2, BRCA1, RNF167, RNF217, HERC5, KCTD2, KIF11, LPCAT3, SLIT1, FANCI, MCM6, FBXO32, NPL, SMC4, ITGAE, PDGFRL, IKZF2, FOXM1, S100A8, FCGR1A, H2AC17, IFIT5, DEPDC1B, H2AC14, SHCBP1, CMPK2, HYAL1, GYG1, C21orf91, NPDC1, KIF20B, NEK8, APEX2, PDX1, UBASH3B, KRTAP9-2, ATAD5, ELP1, PCID2, MX2, TNFRSF11B, DCAF12, HMGB2, NLRC4, NCAPD3, CDC6, GRPEL2, NCAPG2, EPHA4, DHFR, CENPK, C18orf54, NUF2, CNPY1, UBR7, RAI2, C11orf52, AMOTL1, CITED1, MTFR1, PMS1, H4C1, HACL2, HAT1, ACOT7, TOP2A, S100A9, MMS22L, SKIL, H2AC8, CYFIP2, NCAPG, CD163L1, CKS2, MAF, RGS10, CXCL11, AUNIP, TMCC3, CDCA7, ZDHHC20, KIF15, FADS1, SSX3, CCDC102B, TMEM156, AIP, HCAR3, NTAN1, CR1, BIRC5, SLC28A3, SLC2A13, PRPS1, THAP8, PSMB5, NBEAL2, PYGL, IQSEC1, FCHSD2, KIF23, DTD1, SLC5A3, GANAB, E2F2, RASA2, P2RY12, NT5C3A, CXCL9, ASB18, APOBEC3A, CEP57L1, PSG1, TUBB, NUP88, CASP5, WDHD1, UCN, ARMCX2, RAD23A, ZNF184, SFXN1, VNN2, HELLS, ATAD2, H1-3, ZNF341, FKBP4, CD163, SUN1, CABP5, ORC6, IFFO1, MTBP, IRGC, ANLN, FRRS1L, CKAP2L, TMEM71, RGS1, SNX12, PSMD9, NNT, TXLNA, CIDEB, TNFSF12, SMC2, SNRPA, DDX60L, TRIP13, CCDC34, THAP1, GPR39, SLC9D1, HSD11B1, LAPTM4B, PPM1K, IMPA2, NDC80, POLE3, CCNE2, CXCR1, SLC25A31, H2AC13, PSMC3IP, CLDN1, VASH1, SHANK3, CHEK1, ISG20, KNL1, HNRNPUL1, SLC30A4, PLS3, CC2D2B, RRM1, SLC39A8, GNAL, TMEM52B, MTHFD1, MCM8, BUB1B, CKAP5, CKS1B, SKA2, MKI67, KIF20A, TBX2, ARHGAP11A, C1orf21, IL10, H4C3, PIP4P2, ZGRF1, NUPR1, GLYATL2, CUL1, RNF213, ECT2, SPAG5, LSP1, H2BC12, ESPL1, CNOT6, MLH1, HMGXB4, DDX23, MTSS1, NCAPH, AP1S1, SPATA13, PPP2R1B, PRKACA, TRANK1, DCLRE1B, FAM135A, CA5B, RNASE2, KCNJ16, UGT1A6, ARHGAP11B, EIF2AK2, KNTC1, SCG3, NUCB1, CDH1, AKR7L
Column: pcbi.1004050.s009.xlsx-ANG2TGF-NT_UNIQUE-symbol

Genes (67): TMEM106C, PLK4, PLXDC2, EXOSC8, MGAT4A, DIAPH3, RFC3, RPL22L1, CTNNAL1, TYMS, TTC13, NETO2, SUV39H2, RPGR, EXO1, CDCA8, CHAF1A, STX2, MCM4, CDC45, CENPU, ARL13B, MS4A4A, GALNT14, A2M, DTL, HPGD, OPTN, ASF1B, PRC1, CDC42EP3, POLE4, ACAD9, SNX17, RUMY2, LGALS9, WDR76, MELK, SLC16A7, MSTO1, BLM, MYBL2, AXL, AJUBA, TM2D3, TICRR, TMEM86A, ODF1, GOLM1, NCAPD2, POLQ, KIFC1, MCM10, UBE2M, ITGAV, STEAP4, ERVW-1, H3C8, WNT3, CDC7, RASGRP3, CLSPN, CTSD, DUT, OLR1, CHAF1B, CCDC167
Column: pcbi.1004050.s009.xlsx-PLGFTGF-NT-symbol

Genes (24): RUMY2, SNX17, ARL13B, TMEM86A, ERVW-1, DUT, MGAT4A, CDCA8, EXOSC8, UBE2M, GALNT14, RPL22L1, AJUBA, GOLM1, CHAF1A, MCM4, OPTN, RPGR, ODF1, WNT3, KIFC1, MSTO1, HPGD, CTSD
Column: pcbi.1004050.s009.xlsx-PLGFTGF-NT_UNIQUE-symbol

Genes (43): STEAP4, NETO2, ASF1B, RFC3, CHAF1B, PLXDC2, MYBL2, TICRR, NCAPD2, CCDC167, CDC7, A2M, RASGRP3, PLK4, ITGAV, POLQ, SUV39H2, WDR76, CENPU, OLR1, DTL, ACAD9, MELK, CDC45, H3C8, LGALS9, TM2D3, AXL, DIAPH3, TMEM106C, SLC16A7, EXO1, MS4A4A, POLE4, TTC13, BLM, CLSPN, PRC1, CTNNAL1, TYMS, STX2, MCM10, CDC42EP3
Column: pcbi.1004050.s009.xlsx-ANG2TGF-NT_PLGFTGF-NT_INTERSECT-symbol

Genes (10): CXCL8, FLT1, TNFRSF1A, VEGFA, CCR5, MMP9, IL18, CD14, IL6, CCL2
Column: pcbi.1004050.s010.txt--CD14
Caption: in S4 Table. Boolean equations used for representing ivdTEM regulatory networks are provided in **S6 Table**  Boolean equations used for representing TEM regulatory network shown in Fig. 3.(TXT)  Click here for additional data file

Paper: PMC4359163
